Source: Rummagene, which extracts columns of genes from supplementary tables. Genes are given as human symbols even where the study used another organism, and not in the table's order.

Genes (10): GREB1 ROCK2 NOB1 ACTB E2F6 CARM1 FKBP4 TFF1 IGFBP4 GAPDH
Column: LSA-2018-00117_TableS2.docx-0-Gene_Name

Paper: PMC6238599
